Paper: PMC11535085
Source: Rummagene, which extracts columns of genes from supplementary tables. Genes are given as human symbols even where the study used another organism, and not in the table's order.

Column: 44192_2024_Article_101.nxml--Unnamed_0
Genes (7): RPS11, RPS12, RPS3, RPS15, RPS13, RPS2, RPS14
